Source: Rummagene, which extracts columns of genes from supplementary tables. Genes are given as human symbols even where the study used another organism, and not in the table's order.

Genes (8): MTHFD1, NHP2, NOP10, PRKDC, PTPRC, RAC2, RHOH, SLC46A1
Column: 0103-0582-rpp-36-04-388.nxml--Moesin_deficiency
Caption: TREC assay is high, as other conditions with naïve T-cell lymphopenia may test positive (**Table 2**)  Alphabetized list of conditions and/or genetic defects associated with T cell lymphopenia identified by newborn screening (NBS) for severe combined immunodeficiency (SCID)STAT5BSTIM1STK4 (MST1)TAP1/TAP2/tapasinTCN2TCRaTrisomy 21 (Down syndromeTTC7AUNC119ZAP70

Genes (6): STAT5B, STIM1, TCN2, TTC7A, UNC119, ZAP70
Column: 0103-0582-rpp-36-04-388.nxml--SMARCAL1

Paper: PMC6322803
